Source: Rummagene, which extracts columns of genes from supplementary tables. Genes are given as human symbols even where the study used another organism, and not in the table's order.

Genes (26): DCHS1, ACTC1, JAG1, FOXH1, MED13L, SMAD6, NOTCH1, MYH6, ELN, HAND2, GATA5, TBX5, TBX1, CRELD1, MYH7, TBX20, VEGFA, CITED2, HAND1, NR2F2, GATA6, TAB2, MYH11, GJA1, GATA4, HEY2
Column: v1.xml-Table_3-Gene

Paper: PMC12927821
